Source: Rummagene, which extracts columns of genes from supplementary tables. Genes are given as human symbols even where the study used another organism, and not in the table's order.

Genes (134): ACTL8, AK1, AK2, AK3, AK4, AK9, AKT2, AKT3, ATM, BCR, BMP2K, CAMK1, CAMKK2, CAMKV, CARD11, CCND3, CDC42BPA, CDK1, CDK16, CDK19, CDK3, CDK4, CDK9, CHEK2, CMPK2, COQ8B, CRIM1, CSNK1D, CSNK1E, CSNK2A1, DDR1, DDR2, DGUOK, DSTYK, EIF2AK2, EIF2AK3, EPHA2, EPHB2, ERBB2, ERBB3, EXOSC10, FASTKD4, FASTKD5, FES, FGGY, FKBP1A, FPGT, FYN, GNE, GRK6, GSK3B, GTF2H3, HK1, HSPB8, HUS1, IGF1R, IKBKB, ILK, INSR, ITPK1, ITPKB, JAK1, JAK3, KCNH4, LIMK1, MAP2K6, MAP3K1, MAP3K3, MAP4K4, MAPK7, MAPKAPK2, MAPKAPK3, MKNK1, MPP1, NEK4, NIN, NPR2, NRBP1, NRP1, NRP2, OBSCN, OXSR1, PAK1, PBK, PDGFRB, PDK1, PDK2, PDK3, PFKFB2, PFKM, PFKP, PHKA2, PHKG2, PI4K2B, PIK3C2A, PIK3CB, PIK3R2, PIP4K2A, PIP5K1A, PKN2, POLR2E, POMK, PPIP5K2, PPP4C, PRKAG1, PRKCA, PRKCD, PRKD1, PTK7, PXK, RIPK4, ROCK2, RP2, RPS6KB2, RPS6KC1, SCYL3, SGK3, SLK, SMG1, SRC, STK26, STK38L, STK4, SYK, TBCK, TGFBR2, TK1, TK2, TRIO, TWF1, ULK1, ULK3, VRK1, XYLB
Column: 41598_2020_59572_MOESM3_ESM.xlsx-Sheet1-PROTEIN
Caption: 19 differentially expressed kinases are correlated with the overall survival of melanoma patients (Table **S2**)  Table S2

Genes (301): AAK1, ACTL8, ACVR1, ADK, AK1, AK2, AK3, AK4, AK5, AK6, AK9, AKAP13, AKAP9, AKT1, AKT2, AKT3, ARAF, ATM, ATRIP, BCKDK, BCR, BMP2K, BMPR2, BRD2, BUB1B, CAD, CAMK1, CAMK2D, CAMK2G, CAMKK2, CAMKV, CARD11, CASK, CAV2, CCND1, CCND3, CCNH, CDC42BPA, CDC42BPB, CDC42BPG, CDK1, CDK16, CDK17, CDK19, CDK2, CDK3, CDK4, CDK5, CDK7, CDK9, CHEK1, CHEK2, CHUK, CIT, CLP1, CMPK1, CMPK2, COQ8B, CPNE3, CRIM1, CRKL, CSK, CSNK1A1, CSNK1D, CSNK1E, CSNK2A1, CSNK2A2, CSNK2B, DAPK3, DCK, DDR1, DDR2, DGUOK, DMPK, DSTYK, DTYMK, DYRK1A, EEF2K, EIF2AK2, EIF2AK3, EIF2AK4, ELP1, ENG, EPHA2, EPHA5, EPHB2, EPHB4, EPHB6, ERBB2, ERBB3, ERCC2, EXOSC10, FASTKD2, FASTKD4, FASTKD5, FES, FGGY, FKBP1A, FPGT, FYN, GAK, GALK1, GNE, GOLGA5, GRK3, GRK6, GSK3A, GSK3B, GTF2H3, GTF2H4, GUK1, HK1, HK2, HSPB8, HUS1, IGF1R, IGF2R, IKBKB, ILK, INSR, IRAK1, IRAK4, ITK, ITPK1, ITPKB, JAK1, JAK3, KCNH4, KSR1, LATS1, LGMN, LIMK1, LIMK2, LMTK2, MAP2K1, MAP2K2, MAP2K3, MAP2K4, MAP2K6, MAP3K1, MAP3K11, MAP3K2, MAP3K3, MAP3K4, MAP3K7, MAP4K4, MAPK1, MAPK14, MAPK15, MAPK3, MAPK7, MAPK8, MAPK9, MAPKAPK2, MAPKAPK3, MAPKAPK5, MARK2, MASTL, MELK, MINK1, MKNK1, MPP1, MTOR, MYLK, NAGK, NEK1, NEK4, NEK6, NEK7, NEK9, NIN, NME6, NME7, NPR2, NRBP1, NRP1, NRP2, NUP62, OBSCN, OXSR1, PAK1, PAK2, PAK3, PAK4, PBK, PDGFRB, PDK1, PDK2, PDK3, PDPK1, PEAK1, PFKFB2, PFKFB3, PFKL, PFKM, PFKP, PHKA1, PHKA2, PHKG2, PI4K2B, PIK3C2A, PIK3CB, PIK3R2, PIK3R4, PIKFYVE, PIP4K2A, PIP4K2C, PIP5K1A, PKMYT1, PKN2, PNKP, POLR2A, POLR2B, POLR2C, POLR2D, POLR2E, POLR2G, POLR2H, POLR2L, POMK, PPIP5K2, PPP4C, PRAG1, PRKAA1, PRKACA, PRKACB, PRKACG, PRKAG1, PRKAG2, PRKCA, PRKCD, PRKCE, PRKD1, PRKDC, PRPS1, PRPS2, PRPSAP1, PRPSAP2, PTK2, PTK7, PXK, RAF1, RIOK1, RIOK3, RIPK1, RIPK4, ROCK1, ROCK2, RP2, RPS6KA1, RPS6KA3, RPS6KA4, RPS6KA5, RPS6KB1, RPS6KB2, RPS6KC1, SCYL1, SCYL2, SCYL3, SGK3, SIK2, SLK, SMG1, SPHK1, SRC, SRPK1, STK24, STK26, STK3, STK38L, STK39, STK4, STRADA, SYK, TAF9, TAOK1, TAOK2, TBCK, TBK1, TFG, TGFBR2, TJP2, TK1, TK2, TNIK, TNK2, TP53RK, TRIM24, TRIM27, TRIM28, TRIO, TWF1, UCK1, UCK2, UCKL1, ULK1, ULK3, VRK1, VRK2, WNK1, XYLB
Column: 41598_2020_59572_MOESM2_ESM.xlsx-WM-115_WM-266-4-Gene
Caption: data, including the list of peptides employed for LC-PRM analyses, are shown in Table **S1**  Table S1

Genes (294): AAK1, ABL1, ABL2, ACTL8, ACVR1, ADCK5, ADK, AK1, AK2, AK3, AK4, AK5, AK6, AK9, AKAP13, AKAP9, AKT1, AKT2, AKT3, ARAF, ATM, ATRIP, BCR, BMP2K, BRAF, BRD2, BUB1B, CAD, CAMK1, CAMK1D, CAMK2D, CAMK2G, CAMKK2, CAV2, CCND1, CCNH, CDC42BPA, CDC42BPB, CDC7, CDK1, CDK16, CDK2, CDK3, CDK4, CDK5, CDK7, CDK8, CDK9, CDKL1, CHEK1, CHUK, CIT, CLK3, CLP1, CMPK1, COQ8B, CPNE3, CRIM1, CRKL, CSK, CSNK1A1, CSNK1D, CSNK1E, CSNK2A1, CSNK2A2, CSNK2B, CTTNBP2, DAPK3, DCK, DDR2, DGUOK, DLG1, DMPK, DSTYK, DTYMK, DYRK1A, EEF2K, EGFR, EIF2AK2, EIF2AK3, EIF2AK4, ELP1, ENG, EPHA2, EPHB2, EPHB4, EPHB6, ERBB2, ERBB3, ERCC2, EXOSC10, FASTK, FASTKD1, FASTKD2, FASTKD3, FASTKD4, FASTKD5, FKBP1A, FPGT, FYN, GAK, GALK1, GALK2, GNE, GOLGA5, GRK2, GRK6, GSK3A, GSK3B, GTF2H3, GTF2H4, GUK1, HCK, HK1, HK2, HUS1, IGF1R, IGF2R, IKBKB, ILK, INSR, IRAK1, ITK, ITPK1, JAK1, JAK3, KSR1, LATS1, LIMK1, LIMK2, LYN, MAGI3, MAP2K1, MAP2K2, MAP2K4, MAP2K6, MAP3K11, MAP3K3, MAP3K4, MAP4K4, MAP4K5, MAPK1, MAPK14, MAPK15, MAPK3, MAPK7, MAPK8, MAPK9, MAPKAPK2, MAPKAPK3, MAPKAPK5, MARK2, MASTL, MELK, MET, MINK1, MNAT1, MPP1, MPP2, MTOR, MYLK, NAGK, NEK1, NEK7, NIN, NME6, NRBP1, NRP1, NUP62, OBSCN, OXSR1, PAK1, PAK2, PAK4, PBK, PDGFRB, PDK1, PDK2, PDK3, PDPK1, PEAK1, PFKFB2, PFKFB3, PFKFB4, PFKL, PFKM, PFKP, PHKA1, PHKA2, PHKB, PHKG2, PI4K2B, PI4KB, PIK3C2A, PIK3CB, PIK3R2, PIK3R4, PIKFYVE, PIP4K2C, PIP5K1A, PKMYT1, PKN1, PKN2, PNKP, POLR2A, POLR2B, POLR2C, POLR2D, POLR2E, POLR2G, POLR2H, POLR2I, POLR2L, PPIP5K1, PPIP5K2, PPP4C, PRKAA1, PRKACA, PRKACB, PRKACG, PRKAG1, PRKAG2, PRKCB, PRKCD, PRKCE, PRKD1, PRKD3, PRKDC, PRKX, PRP4K, PRPS1, PRPS2, PRPSAP1, PRPSAP2, PTK2, PTK7, PXK, RAF1, RIOK1, RIPK1, RIPK4, ROCK1, ROCK2, RP2, RPS6KA1, RPS6KA3, RPS6KA5, RPS6KB1, RPS6KB2, RPS6KC1, SCYL1, SCYL2, SCYL3, SGK3, SLK, SMG1, SPHK1, SRC, SRPK1, SRPK2, STK10, STK17A, STK24, STK25, STK26, STK3, STK32B, STK38L, STK39, SYK, TAF9, TAOK1, TBCK, TBK1, TFG, TGFBR1, TJP2, TK1, TK2, TNIK, TNK2, TP53RK, TRIM28, TWF1, TYK2, UCK1, UCK2, UCKL1, VRK1, VRK2, WEE1, WNK1, XYLB, YES1
Column: 41598_2020_59572_MOESM2_ESM.xlsx-IGR-39_IGR-37-Gene
Caption: data, including the list of peptides employed for LC-PRM analyses, are shown in Table **S1**  Table S1

Genes (298): AAK1, ACTL8, ACVR1, ADCK5, ADK, AK1, AK2, AK3, AK4, AK5, AK6, AK9, AKAP13, AKAP9, AKT1, AKT2, AKT3, ATRIP, BMP2K, BRAF, BRD2, BUB1B, CAD, CAMK2D, CAMK2G, CAMKK2, CAMKV, CAV2, CCND1, CCND3, CCNH, CDC42BPA, CDC42BPB, CDC7, CDK1, CDK16, CDK17, CDK2, CDK3, CDK4, CDK5, CDK7, CDK9, CHUK, CLK1, CLK3, CLP1, CMPK1, COQ8B, CPNE3, CRKL, CSK, CSNK1A1, CSNK1D, CSNK1E, CSNK1G3, CSNK2A1, CSNK2A2, CSNK2B, DAPK3, DCK, DCLK1, DDR1, DDR2, DGKZ, DGUOK, DLG1, DMPK, DSTYK, DTYMK, DYRK1B, EEF2K, EGFR, EIF2AK2, EIF2AK3, ELP1, ENG, EPHA2, EPHB4, EPHB6, ERBB2, ERBB3, ERCC2, ERCC3, EXOSC10, FASTKD2, FASTKD3, FASTKD4, FASTKD5, FKBP1A, FPGT, FYN, GAK, GALK1, GNE, GOLGA5, GRK2, GRK3, GRK6, GSK3A, GSK3B, GTF2H1, GTF2H3, GTF2H4, GUK1, HK1, HK2, HUS1, IGF1R, IGF2R, IKBKB, ILK, IPPK, IRAK1, IRS1, ITK, ITPK1, ITPKA, JAK1, JAK3, KCNH4, KSR1, LATS1, LCK, LGMN, LIMK1, LIMK2, LMTK2, LYN, MAGI3, MAP2K1, MAP2K2, MAP2K3, MAP2K4, MAP2K6, MAP3K11, MAP3K2, MAP3K20, MAP3K4, MAP3K5, MAP4K2, MAP4K4, MAP4K5, MAPK1, MAPK12, MAPK14, MAPK15, MAPK3, MAPK7, MAPK8, MAPK9, MAPKAPK2, MAPKAPK3, MAPKAPK5, MARK2, MASTL, MLKL, MPP1, MTOR, MYLK, NAGK, NEK3, NEK4, NEK6, NEK7, NIN, NME3, NME6, NME7, NPR2, NRBP1, NRP1, NRP2, NTRK3, NUP62, OBSCN, OXSR1, PAK1, PAK2, PAK3, PAK4, PBK, PDGFRB, PDK1, PDK2, PDK3, PDPK1, PEAK1, PFKFB2, PFKFB3, PFKFB4, PFKL, PFKM, PFKP, PHKA1, PHKA2, PHKB, PHKG2, PI4KB, PIK3C2A, PIK3C3, PIK3R4, PIKFYVE, PIP4K2A, PIP4K2C, PIP5K1A, PIP5K1C, PKMYT1, PKN1, PKN2, PNKP, POLR2A, POLR2B, POLR2C, POLR2D, POLR2E, POLR2G, POLR2H, POLR2L, POMK, PPIP5K2, PPP4C, PRKAA1, PRKACA, PRKACB, PRKACG, PRKAG1, PRKAG2, PRKCA, PRKCB, PRKCD, PRKCE, PRKD1, PRKDC, PRPS1, PRPS2, PRPSAP1, PRPSAP2, PTK2, PTK7, PXK, RAF1, RIOK1, RIOK3, RIPK1, ROCK1, RP2, RPS6KA1, RPS6KA3, RPS6KA4, RPS6KB1, RPS6KB2, RPS6KC1, SCYL1, SCYL2, SCYL3, SGK1, SGK3, SLK, SMG1, SNRK, SPHK1, SRC, SRPK1, SRPK2, STK10, STK17A, STK24, STK25, STK26, STK3, STK38L, STK39, SYK, TAOK1, TAOK2, TAOK3, TBCK, TBK1, TEC, TFG, TGFBR1, TGFBR2, TJP2, TK1, TK2, TP53RK, TRIM27, TRIM28, TRIO, TWF1, UCK1, UCK2, UCKL1, ULK3, VRK1, WNK1, XYLB
Column: 41598_2020_59572_MOESM2_ESM.xlsx-WM-793_1205Lu-gene
Caption: data, including the list of peptides employed for LC-PRM analyses, are shown in Table **S1**  Table S1

Paper: PMC7015909
